Source: Rummagene, which extracts columns of genes from supplementary tables. Genes are given as human symbols even where the study used another organism, and not in the table's order.

Genes (9): CD86, CD80, MRC1, PTPRC, CD8A, CD274, CD4, CD19, CD69
Column: pnas.202214278.nxml--CD_marker
Caption: blocked with anti-CD16/32 antibody (10 µg/mL) and then stained with fluorophore-labeled antibodies listed in **Table 1**  Antibodies against cell surface proteins used in FACS analysesCD45F4/80CD11bCD11cIA/IECD206NK1.1CD69CD8CD19CD3eCD4PD-L1CD80CD86

Paper: PMC9894229
